Paper: PMC2628918
Source: Rummagene, which extracts columns of genes from supplementary tables. Genes are given as human symbols even where the study used another organism, and not in the table's order.

Column: 1471-2164-9-611.nxml--Gene_symbol
Caption: (10 μg) was incubated for 10 min at 25°C followed by 2 h at **3**  Selected qRT-PCR primer sequences and accession numbersACACAACOX1ACLYCPT1ACPT2CYP7A1EHHADHFADS1FADS2FASNHMGCS1HMGCS2HMGCRNR1H3PCK1PPARASCDSREBF1SREBF2
Genes (19): PCK1, CYP7A1, CPT2, ACOX1, FASN, FADS1, ACLY, PPARA, ACACA, CPT1A, EHHADH, SREBF1, HMGCS1, HMGCS2, NR1H3, HMGCR, SCD, FADS2, SREBF2

Column: 1471-2164-9-611-S1.xls-1162genesDifavecID_unique-Unnamed_0
Caption: For the gene variables, four clusters were identified. The clusters **1**  Additional file 1List of the 1162 genes differentially expressed in the chicken liver after 16 h or 48 h of starvation ordered according to their HCA cluster. These 1162 genes i) were significantly differentially expressed between fasting and fed states (pvalue < 0.01), ii) exhibited at least an expression difference between two conditions exceeding an absolute 1.4 fold ratio, iii) were annoted through their human ortholog. The selected 0.01 pvalue that was corrected according to the false discovery rate (FDR) of Benjamini-Hochberg [25] ensures in average a number of false positive of 12 genes in the selected gene set. For each cluster, genes were ordered by decreasing log2(ratio) of the "Fst16-Fed" contrast for the clusters 1 and 2 and then of the "Fst48-Fed" contrast for the clusters 3 and 4  Click here for file
Genes (1153): MORC2, ALX4, SYTL2, USP4, GCAT, KLC4, NXPH3, ATP2C1, ATP5PB, CADPS, BCCIP, NSD1, LFNG, BARD1, HOOK1, TSEN2, COX19, CCDC47, CACNA1G, EPDR1, NUDT21, TSPAN8, SNCA, SLC2A6, DUS2, GBE1, IRX1, EXOSC9, AGA, KPNA4, DHX29, DYNLT2, AMPH, ICMT, MRPL53, CDH23, SH2B3, GLI2, ERGIC2, CDY2A, PIKFYVE, ALDH9A1, ARID4A, SMG6, JADE3, HADHA, GCM1, CCNH, ITPKA, RNF128, CDC73, HINT1, SDSL, CCPG1, THSD7B, PDIA4, TOP3B, SLC24A4, SULT4A1, TMEM43, ORC1, GPATCH2L, EEIG1, TMEM131, PRDM16, ANKS4B, ENTPD3, CD72, EXOC1, COIL, TAOK1, PRKAA2, DCTN6, ACE2, GABRA6, PEX1, GPATCH2, XPC, AGL, GAS2, RAB3IL1, SAFB2, TRIM24, SCAF4, SMNDC1, SEC13, GAD1, SLC2A5, TNFRSF9, CDH4, IFT20, DNAJC11, AFG2B, PHF7, PTMS, DDX52, APBB2, MTMR9, ACER2, FRMD5, PMS1, TAMM41, TNRC6C, EFHD2, AVPR1A, ENTPD7, RBSN, ASB3, CACNA1F, CYP17A1, CHST3, RNASE1, ADGRA3, DND1, DTL, RRM2B, CNBP, IRS2, P2RY2, RMND1, ARFIP1, EZR, ABCA1, PLLP, TNPO1, PIGR, EGLN3, MAP3K7, STT3A, ZNF366, OTUD7B, IFIT3, SELENOP, NPY2R, PALM, TUBG2, GNB4, COL13A1, GALNT18, BSG, DGKH, RNPEP, PAIP2, CRYAB, EIF4ENIF1, ZNF462, ECI2, PSTPIP2, SDC2, CIP2A, HEPACAM, ASAP2, ATAD1, ARNT, EPB41L2, LZTR1, EHMT1, PRKAG3, BUB1B, RPAIN, SSRP1, BTBD8, SBF2, MCMBP, AMH, NTAN1, DDX10, C1QTNF1, SLC16A3, AWAT2, TACR1, RNF121, GALNT13, CSE1L, ABHD3, RPL5, MAD1L1, MAPK1, BLTP2, ME1, ESR2, CPA1, KMT2C, MRPL3, SLC25A19, PLPP4, CAMK2A, PCP4, PTPN9, ARVCF, SAMSN1, POLR3G, NMNAT2, CLDN16, SCP2, PIGH, MAP3K7CL, LRRC59, ARPC3, PRKAB1, PRKAA1, PDZK1, TOM1L1, MASTL, XPO5, P2RY14, DOCK2, EPB41, TBC1D2, GRIA3, CNOT9, SPAST, RARB, MPHOSPH6, CRABP1, TLCD1, PRKDC, GNG4, SLC24A5, APEH, SNX30, KDM1B, ABLIM3, CHIC1, BCHE, ASB4, SREBF2, CHRNB3, LINGO2, OSTN, HENMT1, PRKG2, MMD2, SERINC4, WNT2, MELTF, SMIM14, USP8, AAMP, DCAKD, ZPR1, ALB, SORBS1, MTSS1, RGS20, COLQ, NOP14, GNAO1, COPA, DDX19B, PSD3, SLC25A32, FMNL1, CLCN4, MCM8, SLC35E2B, SLC35D2, REPS1, RHOT2, NREP, GPR78, TDRD7, UBE2I, COL14A1, CYB5A, RNF157, ADORA1, TEDC2, TTLL1, PKP4, ANPEP, CHRNA3, JCAD, DNASE1L3, GFUS, EIF3F, RGS12, SALL1, TRAF7, ZNF384, TRIM33, USH2A, DDX3Y, TARS1, CHD2, CECR2, TNIK, COL3A1, PRRC1, DPY19L1, USP19, PLAGL1, PCNX4, ENPP6, PSD, RASSF9, MAD2L1, NPFFR1, NEDD1, KDELR3, CNGA1, GRAMD1C, USP45, ADCY3, GFRA3, IVD, MAPK14, TRAPPC12, LLGL1, FEZ1, PAK5, AGBL1, PDE4B, UTP25, MDH1B, CPN1, ALG6, SUN1, VAMP7, TACSTD2, C7, ADGRB3, INO80, CLIP2, DAZ1, GLS, FABP1, HMGCL, NIFK, GEM, FBXO33, WNT8A, LYPLA2, RALA, TGFB3, RNF139, ENO1, TATDN1, RPL36A, COA6, RPL27A, GSTO2, PIGW, ETFA, KCNMA1, CDADC1, THUMPD3, CNGA4, PELI2, GDPD1, CELF3, PPP1R9A, AKT1, POLR1B, CBFA2T2, NELL1, NR2F1, TRIP13, FAM184A, JUN, PBX1, USP24, ENTPD5, CPOX, GOLGA1, DSCAM, TMEM81, TRPV5, VPS37C, STK38, SLC25A3, PLOD1, RUSC1, TACC1, TRUB2, RPS11, PZP, FIGN, SNTB1, RAE1, VTI1B, TXNL4B, NDUFA2, MDN1, FASN, MTRF1L, XG, MCF2, PDZRN4, ADGRF5, GJB1, GINM1, SUSD5, KRR1, CDK17, ST6GAL1, MDGA1, MACROH2A1, SERPINC1, SUSD1, ACAT2, ITGB1BP2, DMAP1, PTAFR, C1QBP, SLC7A5, TSKU, SLAMF7, TFF2, SORBS2, AGR2, EVC, RNF145, PDZRN3, HS2ST1, ARPC5L, PPIC, SERPINA12, POLH, ADSL, KCNAB1, TSR1, HADHB, MEP1A, BIRC3, LY6E, CACHD1, SHROOM3, TPP2, MALSU1, KCTD12, TRPM5, AGGF1, KCNJ15, LYPD6, GID8, PLCL1, TBX20, GGA1, PARP1, FGF6, HS3ST5, NUDT13, DESI2, TM2D2, KCNJ1, RBM6, GNPTAB, SPI1, FSD2, FNDC3B, SELENON, ZC3H11A, DNAJC3, WDR53, F8, LIPM, CCNI, IL11RA, AP3B2, BCAS3, NPBWR1, RNF113A, CHRM3, DLGAP3, LTF, CCDC15, JMJD6, TRIM67, PLA2G12B, GID4, FAM222A, RCAN2, VAPA, ANKS3, CEBPB, PRMT3, FBP2, RPL39L, CTSC, TRPC1, KIF2A, CDC37L1, NOL8, CAPZA2, CTPS2, UBXN7, ADH1A, OSBPL8, LARP1, ASNSD1, RASD1, ZDHHC6, SLC16A7, WTAP, TMF1, TCP11L2, PLXNA1, SLC2A3, DIP2C, PLEKHA6, HTR1A, PI15, LSM11, NDUFB9, MARCHF1, SMPD2, LHX3, PPM1H, CXCL12, RHOT1, PPTC7, CCNG1, HERC4, SNX17, F3, SLC44A3, CCDC191, CYP51A1, ACAT1, MUTYH, ADCYAP1R1, HDAC2, FGL2, BBS9, SKIC3, LIMD2, RPL24, UEVLD, UMODL1, TUBB4B, MTCL1, USP48, MSH3, OSGIN1, EVC2, DENND1A, SGK2, SNRPA1, SOX5, CRISP3, CFAP251, TREM2, PTPN1, MTA3, ARMC1, KIF24, MLH1, CDC27, BACH1, KCNK13, EFNB1, CD93, HTR4, CYGB, LOXL4, UNC93B1, GTF2A1, RASGRF1, RAB11A, TAS2R8, SPAM1, ATXN3, IL17D, SLC26A9, SOCS7, RNPEPL1, RFX3, ASAH2, ANKH, UBFD1, NUP210, MAPK15, THUMPD1, TRPM1, PCSK6, SLC27A4, MTMR3, ATE1, HSPA9, KRAS, ADCY9, BBS10, MORC3, CDH7, UBR1, CTSH, BLMH, SMARCA5, SYT15, NKX6-2, UAP1L1, MTHFD1, FA2H, NRDE2, GIT2, EDC4, MAOA, TEKT1, PIGP, HLF, ALYREF, DHX35, PSMD10, ACLY, TRPM8, PKD1, PFDN4, FZD3, PEX3, SGCG, TRIM13, TRMT2B, CNTN4, ARPC4, MDM2, KLHL10, RPL35, CSTA, DYNC2LI1, ATL2, ATIC, SIN3A, GYG2, BLTP1, CA5B, COQ9, CDC42EP3, KIFBP, MRPS17, ITPA, LIN28B, IMPDH2, CAPSL, NT5DC1, CRK, PDK4, HSPB2, PHLPP2, SLC7A3, CD40, HSPA2, PPP1R15B, CHORDC1, SERPINB4, ELF1, ANP32A, COPS7A, LAMA2, DSCAML1, TPCN2, CRHBP, MED8, PPP1CC, LPIN2, CPT1A, PLCB4, ADAMTS3, IDH1, E2F6, SIRT6, SLC25A42, SLC16A1, PRPF4, MYOZ1, ZMYND10, DCUN1D5, CDC34, JSRP1, DNA2, UGP2, INSIG1, PRDM5, LOXHD1, KNTC1, IREB2, APOBEC2, CEP57, VDAC1, CLTC, PRXL2A, SLC2A1, HLA-DMB, TDO2, TXNRD3, GSN, PDGFA, EVPL, ZFHX4, SLC1A1, KBTBD12, TRAP1, MAB21L3, COPS5, R3HDM1, RIPOR1, CYRIB, RIPOR2, ACBD7, FABP3, ACADL, MBOAT4, C11orf16, NOVA1, PPWD1, TIAM1, COX5A, TFAP2C, SRPK1, TM9SF2, CREB3, TWF1, COL1A2, ARSB, AGO2, ACOX1, CYP2C18, MED13L, ZNF341, RNF17, TOR1AIP2, AKR1D1, PPP6R3, PLXNA4, PEX6, PAOX, MED4, APOB, CACNG7, WNT7B, CFAP58, PPP1CB, SH3BP4, ACAD10, GALNT9, MTOR, MVD, ISG20L2, AKR1B1, SRSF5, DYDC1, TTC39C, RGR, MITF, RBBP5, IGFBP1, MYRFL, SOX9, PCSK5, ADAMTS17, PSPH, HSPB1, KCNMB2, DOP1B, FANCL, DLAT, EMC1, AP2A2, TTC8, POC5, VGLL4, MPHOSPH9, YWHAQ, CNNM1, ZSWIM5, VIPAS39, DPM2, ANK1, EPS8L2, PHF14, TNFSF11, CHMP7, BAIAP2L2, IL10RB, GABRG3, RAD51C, DNM1L, SLC36A4, VWC2, CCN2, GALC, PITPNA, SNCG, PTPN3, HDAC4, NBEAL1, NAT10, PKM, HSP90B1, NTN4, NTPCR, HSDL2, FKBP3, TPRKB, LRFN2, PCK1, EMILIN3, ST6GALNAC5, BRMS1L, PHF13, SCAPER, RTRAF, IWS1, BCL2L14, DNAAF2, PIGS, GDI2, DDX54, RPL4, TADA3, MRPS14, BMP5, PARG, HSPB8, KARS1, LCMT1, RHOF, PLPP7, IRF4, EMC2, SOS2, SLC19A2, RWDD2A, SLC25A29, MRM3, ADNP2, ORC2, SKP1, RPN1, FBXO31, WDR17, RAB11B, XPNPEP1, PGAM1, MRC2, DOLPP1, TLR7, DKK2, INPPL1, DDO, EPCAM, GBGT1, STK4, CHRM5, UBE2H, ACTB, MYL2, UVRAG, MAGI1, DPAGT1, SNAP29, INPP4A, ENKD1, EIF2B4, ERN1, FAM204A, APBA3, OPN5, SLC10A7, PLAU, CPNE7, CORO7, GPBP1L1, TIA1, GASK1A, SCD, WNT5B, OCA2, ARL3, TOP1, TNFRSF10A, HMGCS1, TLE1, FHOD1, KIRREL3, PIK3C2G, PIK3AP1, MEAF6, MANF, OAF, NEIL1, TMEM179, PRPS2, BATF, ADAMTSL1, HSF5, ACAA1, SMPDL3B, F13A1, NOTUM, NRAS, COX10, AQP9, CASP9, UBE2NL, GRIN2A, PTPDC1, ARB2A, SSR3, CRY1, MAP3K14, PCM1, CLPTM1L, EXOC7, IL12RB2, SSR1, TNC, STOML2, MALL, STON1, GSTA2, RBM27, CACNA1C, SCAMP1, NPM3, DNAH5, ING5, NAV2, NSRP1, ZNF292, VPS13D, SKAP2, LRTM2, CNTNAP3, TMEM63B, CTDSPL2, RCOR1, DNAH9, ABRACL, CENPV, CLSPN, TMC7, LSS, CENPH, ATP13A3, NDE1, UCK1, SLC16A4, MEF2C, PTPN6, SCOC, STING1, PIF1, GLB1L3, RBP4, ZNF704, SLX4, FBP1, GNG11, STAM, GAS6, FANCD2, CBR4, HIPK2, CPXM2, ARHGAP22, TAX1BP1, SVIL, SENP7, TNFRSF19, ACP1, FMR1, POLR2C, FANCM, TMC6, GRAMD2B, LRRTM4, TRPC5, MYO1D, SACK1F, MMGT1, MLKL, SETD1B, CTRC, OGDH, GTF2B, LMBR1, DUSP14, SLMAP, MOCS1, YWHAH, PLCZ1, LRRC8A, PROM1, LANCL1, JCHAIN, POR, NOD1, TXNRD1, ADAM12, SLC22A15, ATP5PF, UNC13D, EXOG, ZNF711, SRSF4, RESF1, ANGPTL3, ATP13A4, MTCL3, ANXA13, LPIN1, MCCC2, TNNT3, CRYAA, MED13, ROCK2, POGLUT1, ANTXR1, LYSMD4, NDUFA12, PRC1, OSBPL6, MAN2C1, CPNE2, GATM, CPAMD8, MYO6, JAM3, TEAD4, BBOX1, MC5R, KCNS1, CCDC51, TNNI1, HSPA5, RHOB, PCNX2, DUSP16, GRIN2B, ESCO2, NDUFAF4, PWP1, YPEL4, ELAVL2, CYP3A43, HOGA1, SIM2, CYP4V2, REEP5, SRC, TUFT1, SERINC3, BTBD7, ARFGEF1, XBP1, PTHLH, SFRP5, LRRTM2, C6orf120, LOXL3, CHRNA4, ING2, NEK4, NUP155, UXS1, MSI1, RPS6KA3, B4GALT7, SACS, DTWD1, NF1, KLC1, NIF3L1, SCARF1, SEC23B, EEFSEC, RPS15, GPC6, SYN2, ANGPT1, METTL2A, TFAP2B, MAPK8IP3, HNRNPD, RFC2, RPL19, ADAMTS1, SGPL1, STAC, TBX19, TNS1, CP, CUTA, CD109, CETN2, MDFI, DCLRE1A, GNAI1, ATP8A2, TEDC1, PRTG, EIF2AK4, C8B, PBK, PPM1A, UBP1, RBL1, GDF2, TRPV4, ACSL1, ABCA3, RALGPS1, ACVR2A, GRB10, RAB36, MRPL36, ADAT2, RPL31, PPP2R2A, ASXL2, TNFRSF21, PRDX1, WIF1, SMAP2, CHRNA9, TECTA, CYP4A22, SLC25A12, TMEM132C, WDTC1, TAF12, DNAJB4, ITGA2, DDX49, SMARCC1, KIAA2013, ADIPOR2, FCHO2, GZMA, COA8, DDX46, KBTBD11, PITPNM1, LARP4B, KLHDC8B, HSPA8, COL6A1, PANK1, HVCN1, RNF10, MAP2K2, TASL, ABI2, MAK, AP3D1, NDUFS8, ANKRD10, CUL7, BCAT1, IL12A, GLCE, FAM117B
